Source: Rummagene, which extracts columns of genes from supplementary tables. Genes are given as human symbols even where the study used another organism, and not in the table's order.

Genes (5): ETNK1, KCNA1, KCNMA1, OXR1, SCN1A
Column: facrev-10-10.nxml--Homolog
Caption: effects, providing an insight into the complexity of invertebrate analogous behavior to epileptic seizuring (**Table 1**)  Well-characterized seizure-associated genes in DrosophilaSCN1AKCNMA1KCNH2/7ETNK1KCNA1OXR1-

Paper: PMC7894260
